Paper: PMC6933824
Source: Rummagene, which extracts columns of genes from supplementary tables. Genes are given as human symbols even where the study used another organism, and not in the table's order.

Column: fphys-10-01536.nxml--Gene_name
Caption: a total of 26 genes in total matched our proteomic profiles having altered expression (**Table 3**)  Data mining of single cell sequencing analysis of cytotrophoblast and syncytiotrophoblast from first and third trimester placentae which validates the experimental proteomic findings. Expressed as average transcripts per million (TPM)GeneATP5BATP5A1SDHANDUFA12PCACADVLBCKDHABCAT2DLDGLDCSLC25A6SLC25A11ALDH4A1HSPD1HSPA9TRAP1VDAC1VDAC2SOD2HSD17B4CHCHD3
Genes (5): CHCHD3 HSD17B4 HSP90B1 HSPA5 P4HB

Column: fphys-10-01536.nxml--First_trimester
Genes (18): ALDH4A1 ATP5F1A BCAT2 BCKDHA DLD GLDC HSPA5 HSPA9 HSPD1 LRPPRC NDUFA12 PCK2 PDPR SDHA SLC25A11 TRAP1 VDAC1 VDAC2

Column: fphys-10-01536.nxml--Unnamed_5
Genes (21): ACADVL ALDH4A1 ATP5F1A ATP5F1B BCAT2 BCKDHA CHCHD3 DLD GLDC HSD17B4 HSPA9 HSPD1 NDUFA12 PC SDHA SLC25A11 SLC25A6 SOD2 TRAP1 VDAC1 VDAC2
